Paper: PMC4667439 (part 1 of 3)
Source: Rummagene, which extracts columns of genes from supplementary tables. Genes are given as human symbols even where the study used another organism, and not in the table's order.

Column: ncomms9306-s2.xlsx--_vs_---Symbol
Caption: Supplementary Data 1Differentially expressed directly comparing CD62L+ CX3CR1+, CD62L- CX3CR1+, CD62L- CX3CR1-, or CD62L+ CX3CR1- CD8+ T cells to naïve T cells
Genes (1773): A2M, ABCA1, ABCA2, ABCB1, ABCG1, ABHD15, ABHD17A, ABHD17C, ABI3, ABLIM1, ABR, ABRAXAS1, ABTB3, ACACB, ACBD5, ACOT9, ACSL5, ACSM3, ACTA2, ACTN1, ACTN4, ACVR1B, ACVR1C, ACVR2B, ADAM12, ADAM8, ADCY9, ADD2, ADGRA3, ADGRG1, ADGRG5, ADGRL1, ADHFE1, ADIPOR2, ADPRM, ADRB2, ADSL, AEBP1, AFF2, AGAP1, AGMAT, AGO4, AGPAT4, AGTRAP, AHCY, AHNAK, AHR, AIF1, AIG1, AIM2, AK5, AKAP6, AKAP7, AKIRIN2, AKR1C3, AKTIP, ALCAM, ALDH5A1, ALDOC, ALG10B, ALKBH2, ALKBH7, ALOX5AP, ALPK1, AMIGO1, AMIGO2, AMN1, AMY2B, ANKRD26, ANKRD31, ANP32B, ANTXR2, ANXA1, ANXA2, ANXA4, ANXA5, AP3S1, APBA2, APBB1, APH1B, APLP2, APMAP, APOBEC3C, APOBEC3D, APOBEC3G, APOBEC3H, APOBR, APP, AQP11, AQP3, ARAP2, ARF1, ARF6, ARFGAP3, ARHGAP11A, ARHGAP18, ARHGAP25, ARHGAP26, ARHGAP31, ARHGAP32, ARHGAP35, ARHGEF11, ARHGEF12, ARHGEF26, ARK2C, ARL4A, ARL4C, ARL6IP1, ARL8A, ARMCX2, ARMCX4, ARMH1, ARPC5L, ARSD, ASB13, ATF7IP2, ATG9B, ATP1A3, ATP1B3, ATP2B4, ATP6V0A1, ATP9A, ATXN1, AUTS2, B2M, B3GALT2, B3GAT1, B3GLCT, B4GALT1, B4GALT4, B4GALT5, B4GALT6, BACH2, BAG3, BAK1, BATF, BBS2, BCAS4, BCL2A1, BCL2L1, BCL6, BCL7A, BCL9, BCORL1, BEX2, BEX3, BEX4, BHLHE40, BLOC1S3, BLVRA, BMAL1, BMF, BMP2K, BNIP3L, BORCS6, BPGM, BSG, BTD, BTG3, BTLA, BZW2, C10orf143, C12orf75, C12orf76, C14orf132, C1QTNF6, C1orf162, C1orf198, C1orf21, C2CD2, C3AR1, C5orf63, C9orf72, CACHD1, CACNA1I, CACNA2D2, CACNB1, CACNB2, CALCOCO1, CALR, CAMK2N1, CAMK4, CAMSAP2, CAMTA1, CAPN1, CAPN12, CAPN15, CAPN2, CAPN5, CAPNS1, CAPZA1, CARD6, CARF, CARMIL1, CARNS1, CASK, CASP1, CASP10, CASP6, CASP8, CASS4, CAST, CASZ1, CBX5, CCDC125, CCDC141, CCDC152, CCDC171, CCDC39, CCDC71L, CCL4, CCL5, CCR1, CCR2, CCR5, CCR6, CCR7, CCR9, CD2, CD244, CD248, CD300A, CD40LG, CD55, CD58, CD63, CD69, CD7, CD72, CD74, CD81, CD84, CD8A, CD93, CD99, CDC42BPB, CDC42EP3, CDC50B, CDCA4, CDCA7, CDCA7L, CDH23, CDHR1, CDIN1, CDK20, CDK2AP2, CDK5R1, CDKN2D, CDON, CEBPD, CELF6, CENPF, CENPV, CEP112, CEP170, CEP41, CEP68, CEP78, CERK, CERKL, CERS6, CFAP44, CFAP70, CFH, CFLAR, CGAS, CHD7, CHD9, CHI3L2, CHML, CHMP7, CHN2, CHP1, CHST11, CHST12, CHST2, CHURC1-FNTB, CIAPIN1, CIDEB, CIITA, CIP2A, CISD3, CKAP4, CKLF, CLCF1, CLEC2B, CLHC1, CLIC1, CLIC5, CLN5, CLSTN3, CMIP, CNKSR2, CNN3, CNNM4, CNST, COL5A1, COL6A1, COL6A3, COLGALT2, COLQ, COMMD5, COQ9, COX8A, CPA5, CPD, CPPED1, CR1, CR2, CREB3, CREB3L2, CRELD2, CREM, CRIM1, CRIP1, CRLF3, CRTAM, CRTC1, CRYBG3, CSF1, CST7, CTNNA1, CTPS2, CTSA, CTSC, CTSH, CTSW, CUBN, CUL9, CX3CR1, CXCR6, CXXC5, CYB561, CYBA, CYFIP1, CYP2E1, CYRIA, CYTH3, DAB2, DAB2IP, DAPP1, DBI, DCHS1, DCLRE1A, DCXR, DDX43, DEK, DENND11, DENND1B, DENND5A, DERL2, DGKA, DGKH, DGKQ, DHFR2, DHX32, DIAPH2, DIP2B, DISC1, DIXDC1, DLEU7, DLG3, DLG5, DLL1, DMAC1, DMXL2, DNAH6, DNAJB11, DNAJB9, DNAJC1, DNASE1, DNASE2, DNHD1, DNMT3A, DOCK7, DOCK9, DOK2, DOLK, DPEP2, DPH5, DPP3, DPP4, DPY19L1, DPYSL2, DRC11, DSC1, DSEL, DTD1, DTHD1, DTWD2, DUSP1, DUSP10, DUSP16, DUSP7, DUSP8, DYNLL1, DYNLRB1, DYNLT1, DYRK1B, E2F3, EAF1, EBP, ECT2, EDAR, EDARADD, EEF1AKMT3, EEF1B2, EEF1G, EEIG1, EFCAB13, EFHC1, EFHD2, EFNA5, EHD1, EHD3, EIF2S3, EIF3E, EIF4G3, EIF5A2, ELAPOR1, ELF4, ELK3, ELL, ELOVL1, ELOVL4, ELOVL5, ELOVL6, EMC3, EML5, EMP3, ENDOD1, ENGASE, ENOSF1, ENPP4, ENPP5, EOGT, EOMES, EPB41L2, EPB41L4A, EPB41L5, EPCIP, EPHA1, EPHB4, EPHX2, EPN2, EPPK1, EPS15, ERC1, ERCC6L, ERCC6L2, ERN1, ERRFI1, ETFRF1, EXPH5, EXTL3, EYS, EZR, F2R, F2RL2, F8, FAM117B, FAM120C, FAM171A1, FAM184A, FAM241A, FAM241B, FAM43A, FAM53B, FAN1, FARSB, FAS, FASLG, FBLN2, FBXO32, FBXO41, FCGBP, FCGR2C, FCGR3A, FCRL3, FCRL6, FEN1, FGF9, FGFBP3, FGFR1, FGFR2, FGFRL1, FGL2, FGR, FHIP2A, FHIT, FHL3, FIGNL1, FILIP1L, FKBP11, FKBP5, FLNA, FLNB, FLT1, FLT3LG, FLT4, FN1, FNDC3B, FOSB, FOSL2, FOXO1, FOXP1, FOXP4, FOXRED1, FRMD4B, FRMPD3, FSBP, FSIP2, FURIN, FUT8, FXN, FYCO1, FYN, G6PD, GAB1, GAB3, GABARAPL1, GABBR1, GAL3ST4, GALC, GALM, GALNT10, GALNT3, GAPDH, GARRE1, GAS7, GATB, GATM, GBP3, GBP5, GCLM, GCNT1, GCNT4, GCSAM, GFI1, GFOD1, GGT7, GINS4, GIPC3, GK5, GLB1, GLCCI1, GLIPR1, GLIS3, GLTP, GLUL, GNAI1, GNAO1, GNAQ, GNG2, GNGT2, GNPTAB, GOLGA8M, GP5, GPD1L, GPR108, GPR137B, GPR155, GPR160, GPR171, GPR174, GPR183, GPR65, GPR68, GPRASP1, GPRIN3, GPX2, GRAMD1A, GRAMD1B, GRAMD4, GRAP, GRIP1, GRK3, GRN, GRPEL2, GSAP, GSK3A, GSR, GSTM2, GSTM3, GSTP1, GTF2H5, GYG1, GYPC, GZMA, GZMB, GZMH, GZMK, H2AJ, H2BC12, HABP4, HAPLN3, HAUS4, HAUS5, HBS1L, HDAC9, HEG1, HEMGN, HEMK2, HENMT1, HERPUD1, HHAT, HIC2, HIP1, HIP1R, HIPK2, HIVEP1, HIVEP3, HK2, HKDC1, HLA-DMA, HLA-DOA, HLA-DPA1, HLA-DPB1, HLA-DRA, HNRNPLL, HOOK1, HOPX, HOXC4, HPCAL4, HPGD, HRH2, HS6ST1, HSBP1L1, HSF2, HSPA1A, HSPA1L, HSPA5, HSPB1, HSPD1, HYOU1, ICA1L, ICAM1, ICMT, IDH2, IDS, IER2, IER5, IFFO2, IFI16, IFIT3, IFNG, IFNGR1, IFNGR2, IFNLR1, IFT38, IFT74, IFT88, IGF1R, IGFBP4, IGIP, IKBKG, IKZF2, IKZF3, IL10RA, IL11RA, IL12RB2, IL15, IL15RA, IL17RA, IL18R1, IL18RAP, IL23R, IL24, IL2RB, IL2RG, IL32, IL5RA, IL6R, IL6ST, IL7R, ILK, INF2, INPP5A, IPCEF1, IQCE, IQGAP1, IQGAP2, IQSEC1, IRF1, IRS1, IRS2, ISY1-RAB43, ISYNA1, ITGA2, ITGA4, ITGA6, ITGAL, ITGAM, ITGAV, ITGB1, ITGB2, ITK, ITM2A, ITM2C, ITPRIPL1, ITPRIPL2, JAKMIP1, JAKMIP2, JAM3, JAML, JAZF1, JHY, JPT1, KANK1, KAT2A, KAT2B, KATNAL1, KBTBD11, KCNN4, KCNQ1, KCNQ5, KCNRG, KCTD12, KCTD3, KDELR1, KDM6B, KDSR, KEAP1, KIAA0513, KIAA1671, KIAA1958, KIAA2013, KICS2, KIF13B, KIF1B, KIF21A, KIF21B, KIF5C, KIT, KLF10, KLF11, KLF6, KLF7, KLHDC1, KLHL3, KLHL5, KLHL6, KLRB1, KLRD1, KLRG1, KPNA2, KRT72, KRT73, LAG3, LAMA2, LAPTM4B, LATS2, LAX1, LCP1, LDHB, LDLR, LDLRAD4, LDLRAP1, LEAP2, LEF1, LEPROTL1, LGALS1, LGALS3, LGALS3BP, LGMN, LGR6, LIG1, LILRB1, LIMA1, LIMK2, LIMS1, LITAF, LLGL2, LMBR1, LMLN, LMO7, LONRF3, LPCAT1, LPCAT4, LPP, LRIG1, LRP12, LRP6, LRP8, LRRC39, LRRC59, LRRC7, LRRC8B, LRRN1, LRRN3, LSM5, LSR, LTB, LTBP3, LTBP4, LTK, LUZP1, LYAR, LYRM4, LYRM7, LYST, MACF1, MAF, MAGEF1, MAL, MAML2, MAML3, MAN1A1, MAN1C1, MANEAL, MANF, MAP1LC3B, MAP2K3, MAP3K20, MAP3K5, MAP3K7CL, MAP3K8, MAP4, MAP4K4, MAPK1, MAPK7, MAPKAPK2, MARK4, MASP2, MAST2, MAST4, MATK, MATN2, MBLAC2, MBOAT1, MBOAT4, MBP, MCC, MCMDC2, MCOLN2, MCTP2, MDFIC, ME1, MEGF11, MEGF6, MEST, METTL21A, MEX3C, MFGE8, MGAT2, MICAL2, MICALL1, MICU3, MID2, MIDN, MIEN1, MINDY1, MINK1, MKNK1, MKRN3, MKS1, MLLT3, MLXIP, MMAB, MMP24OS, MMP28, MORC2, MPP1, MPP7, MPPED2, MPZL3, MRPL10, MRPL47, MRPS25, MRRF, MS4A1, MSC, MSH2, MSL3, MSMO1, MSN, MTA3, MTERF4, MTM1, MTPN, MTRF1, MTSS1, MTUS1, MUC12, MUC20, MVB12B, MVD, MXD4, MXI1, MXRA7, MYADM, MYB, MYBL1, MYC, MYD88, MYEF2, MYH10, MYH3, MYL12B, MYL6, MYLK, MYO15B, MYO1D, MYO1F, MYO1G, MYO5A, MYO6, MYOM1, N4BP2, N4BP3, NAA16, NAA50, NABP1, NACC2, NADK, NAP1L1, NAP1L3, NAT9, NATD1, NBEA, NBEAL2, NBPF15, NCALD, NCKAP1, NCOA7, NCR3, NCR3LG1, NDFIP1, NDRG1, NDUFA6, NDUFB7, NEDD9, NEK11, NEK6, NEK7, NEK9, NELL2, NEO1, NET1, NEXMIF, NFATC2, NFE2L3, NFIL3, NFKB1, NFKBIA, NFKBIZ, NHERF1, NHSL2, NIBAN1, NIPAL3, NKG7, NLGN2, NLN, NME9, NMRAL1, NMT2, NMUR1, NOG, NOSIP, NPAS2, NPC1, NPM1, NPTN, NQO2, NR1D1, NR3C2, NRCAM, NREP, NRIP2, NRM, NRROS, NSUN4, NT5E, NTN4, NUAK2, NUCB2, NUMA1, OAS1, OASL, OBSCN, OCRL, ODF2L, OGDH, OGFRL1, OPTN, ORAI1, OSBPL3, OSM, OTULINL, OVGP1, OXNAD1, P2RX5, P2RY10, P2RY14, P2RY8, P4HB, PABPC1, PABPC1L, PABPC3, PABPC4, PAFAH2, PAG1, PAICS, PAIP2B, PAK1, PALM2AKAP2, PAM, PAPPA, PARP15, PARP8, PARVA, PASK, PATJ, PATL2, PBX3, PCED1B, PCSK5, PCSK6, PCYOX1L, PCYT1A, PDCD1, PDCD2L, PDE3B, PDE4D, PDE7A, PDGFB, PDGFD, PDIA6, PDK1, PDLIM1, PDZD11, PDZD2, PDZD4, PDZD8, PEA15, PECAM1, PELI1, PELO, PERP, PEX6, PFKFB2, PFN1, PFN2, PGAM1, PGAP1, PGGHG, PHACTR2, PHC2, PHLDA1, PHLDB2, PHPT1, PHTF1, PIAS2, PIAS3, PICALM, PIEZO1, PIGL, PIGM, PIK3AP1, PIK3CB, PIK3IP1, PIK3R3, PIK3R5, PIM2, PITPNM2, PKIA, PKP4, PLA2G12A, PLAAT3, PLAG1, PLCB1, PLCD1, PLCG2, PLCXD1, PLD1, PLD6, PLEC, PLEK, PLEKHA7, PLEKHB1, PLEKHF1, PLEKHG3, PLEKHG4, PLEKHH2, PLEKHO2, PLOD1, PLOD3, PLPP1, PLPP6, PLXDC1, PLXDC2, PLXNA1, PLXNA4, PLXNC1, PLXND1, PMAIP1, PMVK, PNMA8A, PNPO, POFUT4, POLD2, POLR1E, POLR3E, POP4, PPARD, PPARGC1B, PPFIBP1, PPFIBP2, PPIB, PPIF, PPP1CA, PPP1R16B, PPP1R18, PPP1R3E, PPP1R3F, PPP2R2B, PPP2R3A, PPP2R5C, PPP3CA, PPP4R1, PPT1, PRAG1, PRDM1, PRDM8, PRDX6, PREX1, PRF1, PRKAR1B, PRKCA, PRKCD, PRKCE, PRKCZ, PRMT2, PRNP, PROK2, PROX2, PRR14, PRR3, PRR5L, PRSS23, PRSS35, PRXL2A, PRXL2C, PSMA6, PTGDR, PTGER2, PTGER4, PTGR2, PTMS, PTP4A2, PTPDC1, PTPN12, PTPN13, PTPN18, PTPN22, PTPN4, PTPN7, PTPN9, PTPRE, PTPRJ, PTPRK, PTPRM, PTTG1, PVRIG, PXN, PXYLP1, PYCARD, PYGB, PYHIN1, PZP, QTMAN, RAB11FIP1, RAB15, RAB1B, RAB27A, RAB27B, RAB29, RAB30, RAB35, RAB37, RAB3D, RAB3GAP1, RAB3IP, RAB43, RAB8B, RAB9A, RABGAP1L, RALB, RALGDS, RALGPS2, RAP1B, RAP1GAP2, RAP2A, RAP2B, RAPGEF1, RAPGEF2, RAPGEF6, RAPH1, RARA, RARB, RASA2, RASA4, RASGEF1A, RASGEF1B, RASGRF2, RASGRP2, RASSF1, RBCK1, RBM11, RBM24, RBM43, RCAN3, RCBTB2, RDH10, RDX, RECQL, REEP3, REEP5, REG4, RETREG1, RFT1, RFTN1, RGCC, RGMB, RGPD5, RGS10, RGS19, RGS2, RGS3, RGS9, RHBDF2, RHOB, RHOC, RHOF, RHPN1, RIC3, RILPL2, RIMKLB, RIN3, RIPK3, RMC1, RMDN3, RNF144A, RNF144B, RNF157, RNF167, RNF19A, RNF19B, RNF43, RNPEPL1, RORA, RORC, RPL11, RPL13, RPL21, RPL22, RPL23, RPL4, RPL7, RPLP2, RPS10, RPS13, RPS14, RPS16, RPS18, RPS25, RPS3A, RPS5, RPS6, RPS6KA1, RPS6KA2, RPS6KA4, RPS6KA5, RPS8, RPS9, RRAS2, RRBP1, RSL1D1, RTL10, RTL6, RUNX2, RUNX3, RXRA, RYK, S100A10, S100A11, S100A4, S100A6, S100B, S1PR1, S1PR2, S1PR5, SAE1, SALL2, SAMD12, SAMD3, SAMD9L, SAMSN1, SARAF, SASH3, SATB1, SAYSD1, SBSPON, SCAF1, SCART1, SCCPDH, SCD5, SCML1, SCML4, SCNM1, SCRN1, SDCCAG8, SDK2, SEC11C, SEC14L2, SEC24C, SEC24D, SEC31B, SEC61A1, SEH1L, SELENOS, SELENOT, SELL, SEMA4A, SEMA4C, SEMA4D, SERINC5, SERPINE2, SERPINF1, SERTAD2, SESN1, SESN3, SETBP1, SETD6, SETD7, SFMBT1, SFXN2, SGSM3, SGTB, SH2B3, SH2D1A, SH2D2A, SH2D3C, SH3BGRL2, SH3BGRL3, SH3BP2, SH3BP5, SH3PXD2A, SH3RF3, SH3YL1, SIAE, SIAH2, SIK3, SIPA1L2, SIRPB1, SIRPG, SIRT2, SKAP2, SLAMF1, SLAMF6, SLAMF7, SLAMF8, SLC10A3, SLC12A6, SLC14A1, SLC15A4, SLC16A10, SLC16A6, SLC17A5, SLC18B1, SLC20A1, SLC22A17, SLC22A23, SLC25A20, SLC25A24, SLC26A6, SLC2A1, SLC2A11, SLC2A3, SLC35A2, SLC35D1, SLC36A4, SLC40A1, SLC43A3, SLC45A4, SLC48A1, SLC49A4, SLC4A10, SLC4A4, SLC4A5, SLC4A7, SLC60A1, SLC66A3, SLC75A1, SLC7A5, SLC7A6, SLC7A6OS, SLC7A8, SLC8B1, SLCO3A1, SLCO4C1, SLF1, SLFN11, SLX1A, SLX1B, SMAD3, SMAD7, SMAP2, SMARCA1, SMARCD3, SMC4, SMIM29, SNED1, SNN, SNPH, SNRK, SNTB2, SNX10, SNX24, SNX5, SNX9, SOCS3, SORBS3, SOX12, SOX13, SP140, SPART, SPATA6L, SPATS2L, SPECC1, SPEG, SPICE1, SPIN3, SPIN4, SPINT2, SPIRE1, SPN, SPON1, SPON2, SPOPL, SPPL2B, SPRED1, SPSB3, SPTBN1, SPTSSB, SPTY2D1, SREBF1, SRGAP2, SRGN, SRSF1, SRSF6, SRXN1, SSBP2, SSBP4, SSNA1, ST13, ST7, ST8SIA1, ST8SIA4, ST8SIA6, STARD3NL, STARD5, STBD1, STK39, STK40, STMN3, STOM, STRBP, STT3A, STX11, STX16, STX17, STXBP1, SULT1A1, SULT1B1, SUN1, SUPT3H, SURF4, SUSD1, SUSD3, SVIL, SYDE2, SYNE1, SYNE2, SYNGAP1, SYNJ2, SYNJ2BP, SYNM, SYPL1, SYT11, SYTL2, SYTL3, SYVN1, TACC3, TAF4B, TAF8, TANK, TARBP1, TARP, TBC1D19, TBC1D31, TBC1D32, TBC1D4, TBK1, TBKBP1, TBX21, TBXA2R, TCEA3, TCEAL1, TCEAL3, TCF7, TCIRG1, TEC, TECPR1, TESC, TESK1, TESMIN, TESPA1, TET3, TGFA, TGFB1, TGFBR2, TGFBR3, TGIF1, THBS3, THEM4, THG1L, THNSL1, THTPA, TIGD6, TIGIT, TIMD4, TIMP1, TIMP2, TIPARP, TLE1, TLN1, TLR2, TLR3, TMC6, TMCC3, TMEM106B, TMEM109, TMEM117, TMEM123, TMEM14C, TMEM164, TMEM181, TMEM184B, TMEM204, TMEM214, TMEM220, TMEM25, TMEM263, TMEM268, TMEM272, TMEM273, TMEM38B, TMEM41B, TMEM42, TMEM63A, TMEM64, TMEM8B, TMEM9B, TMIGD2, TMPPE, TMX4, TNF, TNFRSF10D, TNFRSF1A, TNFRSF1B, TNFRSF25, TNFRSF9, TNFSF10, TNFSF12, TNFSF14, TNFSF8, TNIP3, TNK1, TNRC18, TOGARAM2, TOP1MT, TOR2A, TOX, TP53I11, TP53I13, TP53INP1, TPCN1, TPCN2, TPD52, TPM4, TPP1, TPRG1, TPST1, TPST2, TPT1, TRABD2A, TRADD, TRAF3IP2, TRAP1, TRIM2, TRIM26, TRIM59, TRIM62, TRIQK, TRMT2B, TRMT61A, TRPS1, TRPV1, TRPV2, TSEN2, TSEN54, TSGA10, TSHZ2, TSHZ3, TSPAN15, TSPAN18, TSPAN32, TSPAN33, TSPAN5, TSPOAP1, TSPYL2, TSR3, TSSC4, TTC12, TTC16, TTC28, TTC38, TTC39C, TTC9, TTN, TTYH2, TUB, TUBA1C, TUBB4B, TXK, TXN, TXNRD2, TXNRD3, TYW3, UAP1, UAP1L1, UBASH3B, UBC, UBE2A, UBE2F, UCK2, UNG, URB2, USB1, USP11, USP13, USP28, USP44, USP51, USP6NL, UTRN, UXS1, VANGL1, VASP, VAV3, VCL, VIPR1, VKORC1, VPS26A, VPS37B, VSIG1, WDFY2, WDR19, WDR27, WDR5B, WDR6, WEE1, WHRN, WIPI1, WNT1, WNT4, WSB2, XBP1, XKRX, YARS1, YPEL1, YPEL2, YWHAH, YWHAQ, ZBED2, ZBP1, ZBTB10, ZBTB16, ZBTB18, ZBTB25, ZBTB38, ZBTB46, ZBTB49, ZBTB7A, ZBTB7B, ZC3H12B, ZCCHC14, ZDBF2, ZDHHC18, ZEB2, ZFHX3, ZFP28, ZFP36, ZFP36L2, ZFP62, ZFYVE28, ZFYVE9, ZHX3, ZIK1, ZMAT1, ZMIZ1, ZMPSTE24, ZNF10, ZNF135, ZNF14, ZNF154, ZNF177, ZNF185, ZNF223, ZNF234, ZNF239, ZNF248, ZNF285, ZNF345, ZNF347, ZNF365, ZNF382, ZNF391, ZNF397, ZNF439, ZNF485, ZNF497, ZNF502, ZNF512, ZNF512B, ZNF516, ZNF532, ZNF540, ZNF546, ZNF550, ZNF551, ZNF552, ZNF572, ZNF587B, ZNF594, ZNF606, ZNF609, ZNF629, ZNF658, ZNF662, ZNF667, ZNF681, ZNF69, ZNF696, ZNF711, ZNF717, ZNF738, ZNF772, ZNF780B, ZNF793, ZNF814, ZNF831, ZNF844, ZNF879, ZNF90, ZNF93, ZNRF2, ZRANB3, ZSCAN18, ZSCAN30, ZSWIM1, ZSWIM7

Column: ncomms9306-s2.xlsx--_vs_--Symbol
Caption: Supplementary Data 1Differentially expressed directly comparing CD62L+ CX3CR1+, CD62L- CX3CR1+, CD62L- CX3CR1-, or CD62L+ CX3CR1- CD8+ T cells to naïve T cells
Genes (1591): A2M, ABCA1, ABCA2, ABCG1, ABHD17A, ABHD17C, ABI3, ABLIM1, ABR, ABRAXAS1, ABTB3, ACACB, ACBD5, ACOT9, ACSL5, ACSM3, ACTA2, ACTN1, ACTN4, ACVR1B, ACVR1C, ACVR2B, ADAM19, ADAM8, ADCY9, ADD2, ADGRA3, ADGRG1, ADGRG5, ADGRL1, ADHFE1, ADIPOR2, ADPRM, ADRB2, ADSL, AEBP1, AFF2, AGAP1, AGFG2, AGMAT, AGO4, AGPAT4, AGTRAP, AHCY, AHNAK, AHR, AIF1, AIG1, AIM2, AK5, AKAP19, AKAP6, AKAP7, AKIRIN2, AKR1C3, AKTIP, ALCAM, ALDH5A1, ALDOC, ALG10B, ALKBH2, ALKBH7, ALPK1, AMIGO1, AMIGO2, AMN1, AMY2B, ANKRD26, ANKRD31, ANP32B, ANTXR2, ANXA1, ANXA2, ANXA4, ANXA5, AP3M2, APBA2, APBB1, APH1B, APLP2, APMAP, APOBEC3C, APOBEC3D, APOBEC3G, APOBEC3H, APOBR, APP, AQP11, AQP3, ARAP2, ARF1, ARF6, ARFGAP3, ARHGAP11A, ARHGAP18, ARHGAP25, ARHGAP26, ARHGAP31, ARHGAP32, ARHGAP35, ARHGEF11, ARHGEF12, ARHGEF26, ARL4C, ARL6IP1, ARL8A, ARMCX2, ARMCX4, ARMH1, ARPC5L, ARSD, ASB13, ATF7IP2, ATG9B, ATP1A3, ATP1B3, ATP2B4, ATP6V0A1, ATP8A1, ATP9A, ATXN1, AUTS2, B2M, B3GAT1, B4GALT1, B4GALT4, B4GALT5, B4GALT6, BACH2, BAG3, BAK1, BATF, BBS2, BCAS4, BCL2A1, BCL2L1, BCL6, BCL7A, BCL9, BEX2, BEX3, BEX4, BHLHE40, BIRC3, BLOC1S3, BLVRA, BMAL1, BMF, BORCS6, BPGM, BSG, BTD, BTG3, BTLA, BZW2, C12orf75, C12orf76, C14orf132, C1QTNF6, C1orf162, C1orf198, C1orf21, C2CD2, C3AR1, C5orf63, C9orf72, CACHD1, CACNA1I, CACNA2D2, CACNB2, CALCOCO1, CALR, CAMK2N1, CAMK4, CAMSAP2, CAPN1, CAPN2, CAPN5, CAPNS1, CAPZA1, CARD6, CARF, CARMIL1, CARNS1, CASK, CASP1, CASP10, CASP6, CASP8, CASS4, CAST, CASZ1, CBX5, CCDC141, CCDC152, CCDC171, CCDC39, CCL4, CCL5, CCR4, CCR5, CCR7, CD2, CD244, CD248, CD300A, CD55, CD58, CD63, CD7, CD72, CD74, CD81, CD82, CD84, CD8A, CD93, CD99, CDC14B, CDC42BPB, CDC42EP3, CDC50B, CDCA4, CDCA7, CDCA7L, CDH1, CDH23, CDIN1, CDK20, CDK2AP2, CDK5R1, CDKN2D, CDON, CELF6, CENPF, CENPV, CEP170, CEP41, CEP68, CEP78, CERKL, CERS6, CFAP44, CFAP70, CFLAR, CGAS, CGRRF1, CHD7, CHI3L2, CHML, CHMP7, CHN2, CHP1, CHST11, CHST12, CHST2, CHURC1-FNTB, CIAPIN1, CIITA, CIP2A, CISD3, CKAP4, CKLF, CLCF1, CLDND1, CLEC2B, CLHC1, CLIC1, CLIC5, CLN5, CLSTN3, CMIP, CNKSR2, CNN3, CNNM4, CNST, CNTNAP1, COL6A1, COL6A3, COLGALT2, COMMD5, COX8A, CPA5, CPD, CPPED1, CR2, CREB3L2, CRELD2, CREM, CRIM1, CRIP1, CRTAP, CRTC1, CRYBG3, CST7, CTNNA1, CTPS2, CTSC, CTSW, CUBN, CUL9, CX3CR1, CXCR5, CXCR6, CYB561, CYBA, CYRIA, CYSLTR1, CYTH3, DAB2, DAPP1, DBI, DCHS1, DCLRE1A, DCXR, DDX43, DEK, DENND11, DENND1B, DENND5A, DERL2, DGKA, DGKH, DGKQ, DHFR2, DHX32, DIAPH2, DIP2B, DISC1, DIXDC1, DLG3, DLG5, DLL1, DMAC1, DNAH6, DNAJB11, DNAJC1, DNASE1, DNASE2, DNHD1, DNMT3A, DOCK9, DOK2, DPEP2, DPH5, DPP3, DPY19L1, DPYSL2, DRC11, DSC1, DSEL, DTD1, DTHD1, DTWD2, DUSP10, DUSP16, DUSP8, DYNLL1, DYNLRB1, DYNLT1, DYRK1B, E2F2, E2F3, EBP, ECT2, EDA, EDAR, EDARADD, EEF1B2, EEF1G, EEIG1, EEPD1, EFCAB13, EFHD2, EFNA5, EHD3, EIF2S3, EIF3E, EIF4G3, EIF5A2, ELF4, ELOVL1, ELOVL5, ELOVL6, EMC3, EML5, EMP3, ENDOD1, ENGASE, ENOSF1, ENPP4, ENPP5, EOGT, EOMES, EPB41L2, EPB41L5, EPCIP, EPHA1, EPHA4, EPHB4, EPHX2, EPN2, EPPK1, EPS15, ERC1, ERCC6L2, ERN1, ERRFI1, ETFRF1, ETV6, EXPH5, EXTL3, EYS, EZR, F2R, F2RL2, F8, FAM117B, FAM171A1, FAM184A, FAM241A, FAM241B, FAM53B, FAN1, FARSB, FAS, FASLG, FBLN2, FBXO41, FCGBP, FCGR2C, FCGR3A, FCRL3, FCRL6, FEN1, FGF9, FGFR2, FGL2, FGR, FHIP2A, FHIT, FIGNL1, FILIP1L, FKBP5, FLNA, FLNB, FLT1, FLT3LG, FN1, FNDC3B, FOSL2, FOXO1, FOXP1, FOXRED1, FRMPD3, FSBP, FSIP2, FUT8, FYCO1, FYN, G6PD, GAB3, GABARAPL1, GABBR1, GAL3ST4, GALM, GALNT10, GALNT3, GAPDH, GARRE1, GAS7, GATA3, GATB, GATM, GBP3, GBP5, GCLM, GCNT1, GCNT4, GCSAM, GFI1, GFOD1, GGT7, GIPC3, GK5, GLB1, GLCCI1, GLIPR1, GLIS3, GLTP, GLUL, GNAI1, GNAO1, GNAQ, GNG2, GNGT2, GNPTAB, GOLGA8M, GP5, GPR137B, GPR15, GPR155, GPR160, GPR171, GPR174, GPR183, GPR65, GPR68, GPRASP1, GPRIN3, GPX2, GRAMD1A, GRAMD4, GRAP, GRIP1, GRK3, GRN, GRPEL2, GSAP, GSK3A, GSR, GSTM2, GSTM3, GSTP1, GYG1, GYPC, GZMA, GZMB, GZMH, GZMK, H2AJ, H2BC12, HABP4, HAPLN3, HAUS4, HAUS5, HBS1L, HDAC9, HECTD3, HEG1, HEMGN, HEMK2, HENMT1, HERPUD1, HHAT, HIC2, HIP1R, HIPK2, HIVEP1, HIVEP3, HK2, HKDC1, HLA-DMA, HLA-DOA, HLA-DPA1, HLA-DPB1, HLA-DRA, HNRNPLL, HOOK1, HOPX, HOXC4, HPCAL4, HRH2, HS6ST1, HSBP1L1, HSF2, HSPA1A, HSPA1L, HSPA5, HSPB1, HSPD1, HYOU1, ICA1L, ICMT, IDH2, IDS, IFFO2, IFI16, IFIT3, IFNG, IFNGR1, IFNGR2, IFNLR1, IFT38, IFT74, IFT88, IGF1R, IGIP, IKBKG, IKZF3, IL10RA, IL11RA, IL15, IL17RA, IL18R1, IL24, IL2RA, IL2RB, IL4R, IL5RA, IL6R, IL6ST, IL7R, ILK, INF2, INPP4B, INPP5A, IPCEF1, IQCE, IQGAP1, IQGAP2, IQSEC1, IRF1, IRS1, IRS2, ISY1-RAB43, ISYNA1, ITGA2, ITGA4, ITGA6, ITGAL, ITGAM, ITGAV, ITGB1, ITGB2, ITM2A, ITM2C, ITPRIPL1, ITPRIPL2, JAKMIP1, JAKMIP2, JAM3, JAML, JAZF1, JHY, JPT1, KANK1, KAT2A, KAT2B, KATNAL1, KBTBD11, KCNN4, KCNQ1, KCNQ5, KCTD12, KCTD3, KDM6B, KDSR, KEAP1, KIAA0513, KIAA1671, KIAA1958, KIAA2013, KICS2, KIF13B, KIF1B, KIF21A, KIF21B, KLF10, KLF11, KLF6, KLF7, KLHDC1, KLHL3, KLHL5, KLHL6, KLRD1, KLRG1, KPNA2, KRT72, KRT73, LAG3, LAPTM4B, LAX1, LCP1, LDHB, LDLR, LDLRAD4, LDLRAP1, LEAP2, LEF1, LEPROTL1, LGALS1, LGALS3BP, LGMN, LGR6, LIG1, LILRB1, LIMA1, LIMK2, LIMS1, LITAF, LLGL2, LMBR1, LMLN, LMO7, LPCAT1, LPP, LRP6, LRP8, LRRC39, LRRC59, LRRC7, LRRC8B, LRRN1, LRRN3, LSM5, LSR, LTB, LTBP3, LTBP4, LYAR, LYRM4, LYRM7, LYST, MACF1, MAF, MAGEF1, MAL, MAML2, MAML3, MAMLD1, MAN1A1, MAN1C1, MANEAL, MAP1LC3B, MAP2K3, MAP3K1, MAP3K20, MAP3K5, MAP3K7CL, MAP3K8, MAP4, MAPK1, MAPK7, MAPKAPK2, MARK4, MASP2, MAST2, MAST4, MATK, MB21D2, MBLAC2, MBOAT1, MBOAT4, MBP, MCC, MCMDC2, MCOLN2, MCTP2, MDFIC, MEGF11, MEGF6, MEST, METTL21A, MEX3C, MFGE8, MGAT2, MICAL2, MICAL3, MICALL1, MICU3, MID2, MIDN, MIEN1, MINDY1, MKS1, MLXIP, MMP24OS, MMP28, MORC2, MPP7, MRPL10, MRPL47, MRPS25, MRRF, MSC, MSMO1, MSN, MTA3, MTCL3, MTERF2, MTERF4, MTM1, MTPN, MTRF1, MTSS1, MTUS1, MUC12, MUC20, MVD, MXD4, MXRA7, MYADM, MYB, MYBL1, MYC, MYD88, MYH3, MYL12B, MYL6, MYLK, MYO15B, MYO1D, MYO1F, MYO1G, MYO5A, MYO6, MYOM1, N4BP2, N4BP3, NAA16, NAA50, NABP1, NACC2, NADK, NAP1L1, NAP1L3, NAT9, NATD1, NBEA, NBEAL2, NBPF15, NCALD, NCKAP1, NCOA7, NDFIP1, NDRG1, NDUFA6, NDUFB7, NEDD9, NEK11, NEK6, NEK7, NEK9, NELL2, NET1, NEXMIF, NFATC2, NFE2L3, NFIL3, NFKB1, NFKBIZ, NHERF1, NHSL2, NIBAN1, NIPAL3, NKG7, NLGN2, NLN, NME9, NMRAL1, NMT2, NMUR1, NOD2, NOG, NOSIP, NPAS2, NPC1, NPDC1, NPM1, NPTN, NQO2, NR3C2, NRCAM, NREP, NRIP2, NRROS, NSUN4, NT5E, NUAK2, NUCB2, NUMA1, OAS1, OASL, OBSCN, OCRL, OGDH, OGFRL1, OPTN, ORAI1, OSBPL3, OTULINL, OVGP1, OXNAD1, P2RY10, P2RY8, P4HB, PABPC1, PABPC3, PABPC4, PAFAH2, PAG1, PAICS, PAIP2B, PAK1, PALM2AKAP2, PAM, PAPPA, PARP15, PARP8, PASK, PATJ, PATL2, PBX3, PCED1B, PCSK5, PCSK6, PCYOX1L, PCYT1A, PDCD1, PDE3B, PDE7A, PDGFB, PDGFD, PDIA6, PDK1, PDLIM1, PDZD11, PDZD4, PDZD8, PEA15, PECAM1, PELI1, PEX6, PFKFB2, PFN1, PFN2, PGAM1, PGAP1, PGGHG, PHACTR2, PHC2, PHLDA1, PHLDB2, PHPT1, PHTF1, PIAS3, PICALM, PIEZO1, PIGM, PIK3AP1, PIK3CB, PIK3IP1, PIK3R3, PIK3R5, PIM2, PITPNM2, PJA1, PKIA, PLA2G12A, PLAAT3, PLAG1, PLCB1, PLCD1, PLCG2, PLCXD1, PLD6, PLEK, PLEKHB1, PLEKHF1, PLEKHG3, PLEKHG4, PLEKHH2, PLEKHO2, PLOD1, PLPP1, PLPP6, PLXDC1, PLXNA4, PLXNC1, PLXND1, PMAIP1, PNMA8A, PNPO, POFUT4, POLD2, POLR1E, POLR3E, POP4, PPARD, PPARGC1B, PPFIBP1, PPFIBP2, PPIB, PPIF, PPP1CA, PPP1R16B, PPP1R18, PPP1R3E, PPP1R3F, PPP2R2B, PPP2R5C, PPP3CA, PPP4R1, PPT1, PRAG1, PRDM1, PRDM8, PRDX6, PREX1, PRF1, PRKAR1B, PRKCA, PRKCD, PRKCE, PRKCZ, PRMT2, PRMT3, PROK2, PROX2, PRR14, PRR3, PRR5L, PRSS23, PRXL2A, PRXL2C, PSMA6, PTGDR, PTGER2, PTGER4, PTGR2, PTMS, PTP4A2, PTPDC1, PTPN12, PTPN18, PTPN22, PTPN4, PTPN7, PTPN9, PTPRE, PTPRJ, PTPRK, PTPRM, PTTG1, PVRIG, PXN, PXYLP1, PYCARD, PYGB, PYHIN1, PZP, QTMAN, RAB11FIP1, RAB15, RAB1B, RAB27A, RAB27B, RAB29, RAB30, RAB35, RAB37, RAB3GAP1, RAB3IP, RAB43, RAB8B, RAB9A, RABGAP1L, RALB, RALGDS, RALGPS2, RAP1B, RAP1GAP2, RAP2A, RAP2B, RAPGEF1, RAPGEF6, RAPH1, RARB, RASA4, RASGEF1A, RASGEF1B, RASGRF2, RASGRP2, RASSF1, RBCK1, RBM11, RBM43, RCAN3, RCBTB2, RDH10, RDX, RECQL, REEP3, REEP5, REG4, RETREG1, RFT1, RFTN1, RGCC, RGMB, RGPD5, RGS10, RGS19, RGS3, RGS9, RHBDF2, RHOB, RHOC, RHOF, RHPN1, RIC3, RILPL2, RIMKLB, RIPK3, RMC1, RMDN3, RNF144A, RNF144B, RNF157, RNF167, RNF19A, RNF43, RNPEPL1, RPL11, RPL13, RPL21, RPL22, RPL23, RPL4, RPL7, RPLP2, RPS10, RPS13, RPS14, RPS16, RPS18, RPS25, RPS3A, RPS5, RPS6, RPS6KA1, RPS6KA2, RPS6KA5, RPS8, RPS9, RRBP1, RSL1D1, RTL10, RTL6, RUNX3, RXRA, RYK, S100A10, S100A11, S100A4, S100A6, S100B, S1PR1, S1PR2, S1PR5, SAE1, SALL2, SAMD12, SAMD3, SAMD9L, SAMSN1, SARAF, SASH3, SATB1, SAYSD1, SCCPDH, SCD5, SCML1, SCML4, SCNM1, SDCCAG8, SDK2, SEC11C, SEC14L2, SEC24C, SEC24D, SEC31B, SEH1L, SELENOS, SELENOT, SELL, SELP, SEMA4A, SEMA4C, SEMA4D, SERINC5, SERPINE2, SERPINF1, SERTAD2, SESN3, SETBP1, SFMBT1, SFXN2, SGSM3, SGTB, SH2B3, SH2D1A, SH2D2A, SH2D3C, SH3BGRL2, SH3BGRL3, SH3BP2, SH3BP5, SH3PXD2A, SH3RF3, SH3YL1, SIAE, SIAH2, SIRPB1, SIRPG, SIRT2, SKAP2, SLAMF1, SLAMF6, SLAMF7, SLAMF8, SLC10A3, SLC12A6, SLC14A1, SLC15A4, SLC16A10, SLC16A6, SLC18B1, SLC20A1, SLC22A17, SLC22A23, SLC25A20, SLC25A24, SLC26A6, SLC2A1, SLC2A11, SLC2A3, SLC35A2, SLC35D1, SLC36A4, SLC40A1, SLC45A4, SLC48A1, SLC4A4, SLC4A5, SLC4A7, SLC60A1, SLC66A3, SLC75A1, SLC7A6, SLC7A6OS, SLC7A8, SLC8B1, SLC9A7, SLCO3A1, SLCO4C1, SLF1, SLFN11, SLX1A, SLX1B, SMAD3, SMAD7, SMAP2, SMARCA1, SMARCD3, SMC4, SMIM29, SMPD1, SNED1, SNN, SNPH, SNRK, SNTB2, SNX10, SNX24, SNX5, SNX9, SORBS3, SOX12, SOX13, SP140, SPART, SPATA6L, SPECC1, SPEG, SPICE1, SPIN3, SPIN4, SPINT2, SPIRE1, SPMIP4, SPN, SPON2, SPOPL, SPPL2B, SPRED1, SPTBN1, SPTY2D1, SREBF1, SRGAP2, SRGN, SRSF1, SRSF6, SRXN1, SSBP2, SSBP4, ST13, ST7, ST8SIA1, ST8SIA4, ST8SIA6, STARD3NL, STARD4, STARD5, STK39, STK40, STMN3, STOM, STRBP, STX11, STX16, STX17, STXBP1, SULT1A1, SULT1B1, SUN1, SUPT3H, SURF4, SUSD1, SUSD3, SVIL, SYDE2, SYNE1, SYNE2, SYNGAP1, SYNJ2, SYNJ2BP, SYNM, SYPL1, SYT11, SYTL2, SYTL3, SYVN1, TACC3, TAF4B, TAF8, TANK, TARBP1, TARP, TBC1D19, TBC1D4, TBK1, TBKBP1, TBX21, TBXA2R, TCEA3, TCEAL1, TCEAL3, TCF7, TCIRG1, TEC, TESC, TESK1, TESMIN, TESPA1, TET3, TGFB1, TGFBR2, TGFBR3, TGIF1, THBS3, THEM4, THG1L, THNSL1, THRA, THTPA, TIAM1, TIGD6, TIGIT, TIMD4, TIMP2, TIPARP, TLN1, TLR2, TLR3, TMC6, TMCC3, TMEM106B, TMEM109, TMEM116, TMEM123, TMEM14C, TMEM181, TMEM184B, TMEM200A, TMEM204, TMEM214, TMEM220, TMEM25, TMEM263, TMEM272, TMEM38B, TMEM41B, TMEM42, TMEM63A, TMEM64, TMEM8B, TMEM9B, TMIGD2, TMPPE, TMX4, TNFRSF10D, TNFRSF1A, TNFRSF1B, TNFRSF25, TNFRSF9, TNFSF10, TNFSF14, TNFSF8, TNIP1, TNIP3, TNK1, TNRC18, TOGARAM2, TOP1MT, TOR2A, TOX, TP53I11, TP53INP1, TPCN1, TPCN2, TPM4, TPP1, TPRG1, TPST1, TPST2, TPT1, TRABD2A, TRADD, TRAF3IP2, TRAP1, TRAT1, TRIM2, TRIM26, TRIM59, TRIM62, TRMT2B, TRPS1, TRPV1, TRPV2, TSEN2, TSEN54, TSGA10, TSHZ2, TSHZ3, TSPAN18, TSPAN32, TSPAN33, TSPAN5, TSPOAP1, TSPYL2, TSSC4, TTC16, TTC28, TTC38, TTC9, TTN, TTYH2, TUB, TUBA1C, TUBB4B, TXK, TXN, TXNRD2, TXNRD3, TYW3, UAP1, UAP1L1, UBASH3B, UBC, UBE2A, UBE2F, UCK2, URB2, USB1, USP28, USP44, USP46, USP51, USP6NL, UST, UTRN, UXS1, VANGL1, VASP, VAV3, VCL, VIPR1, VOPP1, VPS26A, VPS37B, VSIG1, WDFY2, WDR19, WDR27, WDR5B, WDR6, WEE1, WIPI1, WNT1, WNT4, WSB2, XKRX, YARS1, YPEL1, YPEL2, YWHAQ, ZBED2, ZBP1, ZBTB10, ZBTB18, ZBTB25, ZBTB38, ZBTB46, ZBTB49, ZBTB7A, ZBTB7B, ZC3H12B, ZC3H12D, ZCCHC14, ZDBF2, ZDHHC18, ZEB2, ZFHX3, ZFP28, ZFP62, ZFYVE28, ZFYVE9, ZHX3, ZIK1, ZMAT1, ZMIZ1, ZMPSTE24, ZNF10, ZNF135, ZNF14, ZNF154, ZNF177, ZNF185, ZNF223, ZNF239, ZNF248, ZNF275, ZNF285, ZNF345, ZNF347, ZNF365, ZNF382, ZNF391, ZNF439, ZNF485, ZNF497, ZNF502, ZNF512, ZNF512B, ZNF516, ZNF532, ZNF540, ZNF546, ZNF550, ZNF551, ZNF552, ZNF572, ZNF587B, ZNF594, ZNF606, ZNF609, ZNF629, ZNF662, ZNF667, ZNF681, ZNF69, ZNF696, ZNF711, ZNF717, ZNF772, ZNF780B, ZNF793, ZNF814, ZNF831, ZNF844, ZNF879, ZNF880, ZNF90, ZNF93, ZNRF2, ZRANB3, ZSCAN18, ZSWIM1
